Paper: PMC9860019
Gene lists read by software from the paper's tables and supplementary files (Rummagene). Names were converted to human gene symbols, whatever the organism studied; row order is not kept.

Column: 41598_2023_Article_28108.nxml--Cytokine_pg_ml
Caption: PNV, the elevations of the levels of IL-4, TNFα, IL-17, IL-2, IL-12, IL-15, IL-5, IL-1**3**  Association of inflammatory cytokines with choroidal vessel diameter in pachychoroid neovasculopathy (PNV)IL-1αIL-1βIL-2IL-4IL-5IL-10IL-13TNFβ
Genes (5): IL13, IL5, IL10, IL4, IL2
